Source: Rummagene, which extracts columns of genes from supplementary tables. Genes are given as human symbols even where the study used another organism, and not in the table's order.

Genes (14): CCL2, CD36, HAVCR2, HGF, IL10, IL13, IL1R2, IL4, IL6, MMP12, MMP9, TGFB1, TIMD4, VEGFA
Column: HEP4-1-765-s001.docx-0-
Caption: Supporting Information  Click here for additional data file

Paper: PMC5678917
